Source: Rummagene, which extracts columns of genes from supplementary tables. Genes are given as human symbols even where the study used another organism, and not in the table's order.

Genes (177): LIMS1, NDC1, ITGB7, ISG20, HPGD, SESTD1, GFOD2, KLF2, TOP2A, USP44, FCGR2B, SIRT2, SLC16A1, MPHOSPH9, TYW1, TPX2, LRG1, AOAH, TSC22D3, HNRNPH1, TUBB4B, COL4A4, IFIH1, PTP4A1, VNN1, UBE2W, GGT1, GPBAR1, HMOX1, SLC16A3, RMND1, LRPAP1, SKAP1, MPST, PCCA, GAPDH, HK1, GBP4, DENND10, P2RX5, ETV6, TIMM17A, FLNA, THOC3, CRISPLD2, TAPT1, BMS1, ZNF524, TUBB1, ALOX5, TMEM204, KLHDC8B, ADH5, YWHAB, COPB2, XRN1, SIRPA, CD27, MASTL, POLR3B, CRELD2, MS4A7, CTC1, CD58, PLAAT4, CCL5, CD14, ZNF570, BRD2, FCGR3B, CENPF, MT1F, ABI2, IGLL5, ENC1, LGALS2, SAMD9L, ZDHHC1, YBX3, TSPAN32, VCP, CD163, H2AZ1, BAK1, TNRC6B, ID2, RAB20, TMEM70, GATA1, TAF1B, ANPEP, SOCS2, CDC7, RHOH, HCFC1, PELI1, SACS, TMC6, UBE2C, LYZ, TBC1D5, ZWINT, LAT2, PCLAF, MYO1G, SIKE1, CD226, TMEM120A, MRM3, DNAJC13, S100A8, ZNF618, ARPIN-AP3S2, NCF2, POLQ, RBP7, PCK2, HBEGF, GFOD1, ITGAM, CISH, KIF11, CTDSPL2, CCNA2, RTCA, ACY3, RASGRP1, PNMA3, F5, BIRC5, LY86, HYCC1, LY75-CD302, SLC25A12, TMTC2, TIPE2, CAPN2, FANCA, MCM2, OTUD1, BORCS6, DOK3, RGCC, APOL3, GIMAP1, APOL1, ATG16L2, RPGRIP1, KLRB1, RPS2, BLOC1S3, BLVRA, TUBA4A, HSPA9, CLEC10A, ZNF268, PICK1, KRABD4, NFE2, CEP152, ZBTB43, SMC4, CEBPD, SIL1, PRCP, CRTC2, TAPBP, SCPEP1, HSDL1, TKT, S100A12, NR4A3, CALML4, HSPD1, RALGPS2, HHEX, NLRP12
Column: 41467_2020_16217_MOESM10_ESM.xlsx-pDC_positive_module-Gene_names_in_modules_determined_by_WGCNA_in_pDCs_of_ZIKV-infected_patients
Caption: analyzed cell populations. As demonstrated in Fig. 5a, Supplementary Fig. 3a, and Supplementary Data **7**  Supplementary Data 7

Genes (139): UBAP2L, LIMD2, DNASE1L3, SPSB2, ANXA11, LRRC36, CENPT, FCHO1, SLC2A6, TMEM254, PRPF3, ALDH7A1, CRYZ, ZNF493, TMEM109, CDC37, H2BC21, ARHGAP24, GIGYF1, FTSJ1, PEX10, SLC1A5, SEMA7A, ZYX, NUDT3, EPHA2, RAB5C, SCAMP5, ALDH6A1, CBX6, IRF8, LRRK1, FAM193A, ITCH, STK11IP, FAM234B, DCAKD, FGD2, PTOV1, GATAD2B, ATP13A2, SLC24A4, GHDC, ZNRF2, DHCR7, AEBP1, SH2D3C, KYAT3, TCL1A, UCP2, ACAP1, SLC25A39, MLF2, ARHGAP27, AZIN2, COPS8, SF3B4, B4GALT1, RASD1, SLC12A2, FANCD2, ACTB, CNNM2, MPI, MAP4K1, CAPN1, KLHL13, NF2, LENG8, DNAJC14, KHDC4, CLEC4C, PTPRM, RSKR, ADAM19, SLC37A1, ZNF559, ZHX2, TREX1, NAA40, UBE2D4, GNG7, PRKCSH, VIPR2, ISCA2, C6orf62, ZNF512, BANP, SHKBP1, BTAF1, AR, MYO19, DPH1, ZNF444, PGGHG, TTI2, KANK1, STMN1, CS, USP5, CUX2, H2BC5, CCDC86, IRF2BPL, STAT2, ARID5A, ACCS, ZNF814, RNF126, MKNK2, CMTM6, CFAP119, PFKFB2, PDK2, HYOU1, TACC1, PTMS, LILRB4, DCANP1, EIF4G2, PTPRS, SCARB1, ARAF, LILRB1, MRPL49, CD68, CFL1, LETM1, ATP2A3, PIAS1, OAZ1, ATP6V0C, AAAS, SMN1, PSMG3, IGF1R, PAPLN, RNASE6, PPP2R5D
Column: 41467_2020_16217_MOESM10_ESM.xlsx-pDC_positive_module-Unnamed_1
Caption: analyzed cell populations. As demonstrated in Fig. 5a, Supplementary Fig. 3a, and Supplementary Data **7**  Supplementary Data 7

Genes (153): CBFA2T3, SLC9A7, LAPTM5, INTS3, PACSIN1, OST4, TIMM23, PSMC4, UCK2, PLD4, CES2, RBM23, GARS1, LRRC37A2, NCSTN, CARMIL1, PSENEN, SLC25A45, SERPINB9, UBA1, TLE3, SERINC3, PPP1R14B, HGS, PPP3CA, APH1A, SMARCB1, CNP, RPL4, FHIP2B, FPR1, COLGALT1, BCL7A, TCOF1, ITM2C, ELK1, PGAP6, IGFBP3, LILRA4, JAK3, RBMS3, VEGFB, DNAJC4, VIM, C1orf162, VAMP1, CHPF2, URM1, DYNLRB1, GORASP2, SELPLG, CSNK1E, CDK9, TMEM129, NUB1, LY9, DERL3, STRADA, CNPY3, LYRM7, DDA1, RNF5, IDH2, HLA-A, TLK1, NRP1, DENND4B, MYCL, SH3KBP1, TTYH2, ARID3A, PIP4K2A, GPSM3, RAD23A, TTC24, BCAT2, STARD7, ALOX5AP, SNRPN, RRP15, SUMO3, PGK1, GGA3, TPST2, CYYR1, SOX4, BCL11A, MVP, U2AF1L4, AP1G2, SIGMAR1, FCER1G, SPIB, TBC1D10A, PEX19, PALD1, NPC1, IL2RG, SF1, PIGT, HMGA1, COPS7B, IRF7, WDR77, NECTIN1, RAP2B, CBX4, CD4, LARP4B, HADHA, SKAP2, MAPK1IP1L, RGS19, GASK1B, TRAPPC2, NPIPB5, STX17, TPP1, CD37, FECH, CCDC200, NAXE, PLEK, RPL5, RPUSD1, CXCL8, SPON2, EDC3, ZFAT, RHOF, GPM6B, PPP6R1, RBM42, SERTAD2, THEMIS2, CYB5R3, GZMB, MAPKAPK2, TRAF4, YIPF2, EIF2S3, TUBB, PLP2, ARHGAP9, CREB3L2, PHACTR1, CHPF, SLC44A2, INTS1, MPEG1, RAP1GDS1, TMX2, FKBP1A
Column: 41467_2020_16217_MOESM10_ESM.xlsx-pDC_positive_module-Unnamed_2
Caption: analyzed cell populations. As demonstrated in Fig. 5a, Supplementary Fig. 3a, and Supplementary Data **7**  Supplementary Data 7

Genes (136): SLC7A7, PUDP, RHOU, AKR1B1, RAB29, SMS, CYCS, C1orf56, CTSH, GIMAP4, DPM1, CCND2, CLSPN, TLR4, PRR14L, STAB1, SLC30A1, IFT57, NREP, ACBD6, RCBTB2, MED8, SYNCRIP, AHR, DHRS7B, MCRIP2, LYRM2, RAB5B, INKA2, PER1, IMPDH1, RASSF4, ERC1, LYST, PPT1, SULT1A1, AP1S2, ATG5, TIMM50, MCUB, QPCT, PGAM1, SPOPL, NASP, CD79B, GRPEL1, TSPO, ACTN1, F2R, RAB32, GCA, NUP54, SLC43A3, APOBEC3B, MTHFD1, CHAC2, ZBP1, TRIB2, HSPA6, SMCHD1, SDCBP, SNRK, IQGAP1, PPA1, PKP2, TPI1, TYMP, FCGR1A, TPR, PTGER2, TRAF3IP3, OAT, MKI67, ACSL1, HEG1, TENT5C, ACTR3, PLBD1, RAB24, CEMIP2, ANXA6, RNASE2, CLEC4E, MNDA, VDAC1, IFNGR2, IFT88, DDB2, HS3ST1, CCPG1, HNRNPA2B1, PLD3, RAD51, KCNN4, SPTLC2, SEC14L1, TYMS, PCTP, GRAP2, IER3, LRRK2, FGR, DUSP1, PRNP, VCPIP1, TALDO1, MYO1F, RAB31, ATP2B1, ABCD3, SLFN5, ZNG1B, TC2N, ZFAND5, VCAN, ASGR1, CCT5, MMADHC, IKZF3, STRADB, IER2, LTA4H, CFP, SLFN12, PHGDH, CD48, CDK5RAP2, IDH3B, ID1, ENTPD1, TXNIP, HMGB2, ADAM28, TNIK, MTARC1, AHCYL1
Column: 41467_2020_16217_MOESM10_ESM.xlsx-pDC_positive_module-Unnamed_3
Caption: analyzed cell populations. As demonstrated in Fig. 5a, Supplementary Fig. 3a, and Supplementary Data **7**  Supplementary Data 7

Genes (88): FOS, CNOT9, RHBDF2, TMEM184B, NOP2, TMEM107, BCL2A1, HNRNPUL1, IFITM3, HIVEP1, VAMP2, TNFAIP8, FOXP1, KLHL5, AREG, DENND6A, BAG6, GBP2, TMEM43, H3-3A, IFI30, CD1D, NINJ1, FLOT2, KLF4, NUP188, OXA1L, MTSS1, HSF1, MPP7, SLC35F6, UBE2D1, NAGA, HNRNPR, TREM1, SGK1, CD63, APOBEC3C, MVB12A, MTCL2, MYO15B, NUMB, FOXRED2, P3H1, ANXA2, SP140, SERPING1, MDM4, CFD, ARL4A, PPT2, ZBTB44, GHITM, POLR3E, TMEM175, RUBCN, SH3BGRL3, ZNF224, DYNC1LI1, DPYD, PLVAP, PSTPIP1, SGPL1, SYCP2L, NOTCH2NLA, SLA2, TLR8, C2orf68, SCAMP2, UBE2H, SFT2D2, SH3TC1, CD59, FTL, SCAMP3, STX11, GNLY, ATG3, TRAPPC1, CTSS, PTGS2, CBX5, ATOSA, SMN2, NUCLEOLIN, RBM6, NUCB1, DPF2
Column: 41467_2020_16217_MOESM10_ESM.xlsx-pDC_positive_module-Unnamed_4
Caption: analyzed cell populations. As demonstrated in Fig. 5a, Supplementary Fig. 3a, and Supplementary Data **7**  Supplementary Data 7

Genes (63): TSPYL1, SLC2A3, NLRC4, LCK, CYTIP, LGALS3, GSAP, PPP2R3C, OAZ2, CCNG1, CES1, GZMK, THBS1, GNG11, PBX1, CASP1, NLRP3, KCNE3, AGTRAP, PPP4R3A, PPP4R1, SAMSN1, LIPA, APLP2, SAMD9, CST7, S100A10, IFIT1, BIRC3, GBP1, GIMAP7, CCL3, NBN, NR4A2, HK3, TUBA1A, GPR65, CCL4, CD8A, FCGR3A, RAP1B, ARID5B, CAPZA2, PHF20, MARCKS, C5AR1, FCN1, PARP14, HMOX2, TESC, ALDH1A1, S100A9, G0S2, MAPK6, UGGT2, CTTN, PPBP, S100A4, TULP4, FGL2, CAMK4, APEX1, ANXA1
Column: 41467_2020_16217_MOESM10_ESM.xlsx-pDC_positive_module-Unnamed_5
Caption: analyzed cell populations. As demonstrated in Fig. 5a, Supplementary Fig. 3a, and Supplementary Data **7**  Supplementary Data 7

Genes (599): MYADM, CANX, LY6G5B, CAPZA2, USP21, NUP210, LAMTOR1, PLEC, CADM2, TAPBP, CBX6, HMGB1, PRR14, SPEN, SLC12A6, LGI1, PXN, AP2B1, POLR2A, GRIK3, TCERG1, TFPI, HMGA1, NOTCH1, ANKRD30B, MRPL54, TNFRSF13C, NFAT5, PSME3, C5orf22, SLC25A6, MAPK8IP3, PHF12, HIP1R, MAN2B2, PNPLA2, STAT3, TXN, GRK2, CCT4, PRR13, USP22, NOD1, SGTA, MYH9, ZNF385D, WWP2, TBC1D9B, HNRNPA1L3, TNIP1, MIGA2, WASF2, ABCC10, SLC30A4, PCDHB13, IFFO1, MAP6, ODC1, SASH3, SETD1B, EDC4, SP100, SLC25A22, DCTN1, ATXN1L, LSAMP, NDUFA13, SOCS5, RREB1, FAM53B, POU2AF1, PSD4, H3-3B, DIP2A, ARSA, ACCS, ANKRD12, PAX5, UNC80, RESF1, RBM23, OR8D1, ZNF445, RABAC1, BCL2L13, FLII, PSMC5, SACK1F, LAMA1, ARHGAP17, ARHGAP27, STX16, JRK, OR56B4, ZNF672, SP1, UBA7, NAA40, PKNOX2, RNF126, MAFG, GRM1, HECTD4, ZNF28, PRPF6, MYBBP1A, MRNIP, IQSEC1, ZC3H12A, SYN2, GEMIN7, HMGXB3, PRKCSH, PARP10, AMBRA1, TXNIP, LAPTM5, RABL2A, PRPS1, SUSD2, PDE4B, POLR3GL, SF3B1, LIPG, PPP1R15A, LYPLAL1, MVB12B, IL17RA, RNF26, HVCN1, ARHGEF1, WTIP, CCDC32, GLA, EEF2K, SEC11C, SUGP2, RNF44, DENND3, INPP5D, EIF3J, GOLGA7B, ETFA, CLMN, BTAF1, REEP4, SARS1, MAP3K8, BRPF3, CCNI, POLM, TMEM106A, PANK4, FRK, HSPG2, BCAS2, ZNF318, VAMP2, GAA, VMA12, EMC7, CATSPERT, FBXL5, ZNF524, PREX2, MRPL16, ABCA2, TSC22D2, SMIM10L1, LIMD1, KCTD16, RPL21, CRTC1, COG1, RAB1B, PRMT2, RBM12, BICD1, HDAC1, MROH1, OCIAD2, ZNF844, EMC8, PAN3, MOGS, FOXJ3, ATXN7L3B, MESD, ATP5PD, SH3TC1, EDEM2, ATG2A, PRCP, ZMIZ2, ZNF444, ATP5MG, NONO, NTRK2, SDF4, ZNF460, CTNNBL1, PARP6, HMGB2, HPS1, ACP1, PPP2CA, TMED4, RBM39, NBEAL2, BET1L, SETD2, MYO16, CLCN6, LIMD2, ARRDC3, CLASP2, RBM14-RBM4, KIAA1549L, CLASRP, RPA3, IQCN, FLCN, RAVER1, MTCL2, S100A10, SCARB1, NFKBID, MAGED1, ATG16L2, SEC24B, PLEKHO2, RAD54L2, MRTFA, CHPF, NCDN, CLDN15, RBM25, CDK5RAP3, DCAF16, MICAL1, TPT1, MUC5B, SNRNP200, MTMR7, VPS18, GOLGA8N, PGAM1, RIOK1, SSNA1, KIAA0319L, ERAP1, PRPF8, CREBZF, NDUFB9, CBX1, LY6E, CD99, INTS1, EPRS1, RASSF5, ELOB, ERLEC1, CELSR2, TNFRSF1B, CBX7, GOLGA8G, USP20, SRCAP, C2orf68, DEGS1, LDLRAP1, VAT1, LAMTOR4, SPPL2B, MRPS35, MED11, GARRE1, MFN1, ANXA11, WIPF1, SMAD6, FAM120C, AKNA, ZBTB39, BCL2L11, DAD1, CCR7, VOPP1, THAP4, IFNAR1, CCNF, ZHX2, DENND4B, SNX27, SPOP, PROSER1, HRNR, PIP4K2B, MAPKBP1, PAF1, ARHGDIA, NKIRAS2, GABRB2, CACYBP, TMEM268, RPS9, CD19, PER1, LMO3, TCIRG1, SLC35E2B, CNPY2, ARHGAP45, P4HTM, CHAD, ABCC9, AGBL2, NDUFB10, PPHLN1, SCIMP, GTF3C5, CIAO2B, MAGT1, ADA2, PTCD3, MLLT11, ARPC5L, KDM5A, KLF8, THOP1, P2RY8, PPP1R3E, IER5, PSMC1, COCH, BTG1, PTK2B, CUTA, BCL9L, H4C3, MAGEA3, GPR37L1, ELK1, UHMK1, RHBDD2, ISG20, GMEB2, MOB3B, MYO9B, DARS1, NDUFAB1, ZNF319, CS, COX5A, ALG12, SLC41A1, EBF1, KCNQ3, RHOXF2B, PRR7, ZC3H7B, ANXA8L1, ATXN7L3, COBLL1, XYLT2, EAPP, LOC102724428, ZNF592, LZTR1, EMC4, GOLGA6A, FPGT-TNNI3K, ZNF774, HLTF, DUSP6, PHB1, SLTM, DENND1C, HTATIP2, KCNAB2, NFYA, OSBPL7, CD28, NLRP1, CDC37, DUOX2, TNS1, LBH, EIF5A, TEX13D, CHMP7, NCOA3, CDK6, PIEZO1, IRF8, RHPN2, TRAF1, KIF5B, ASTE1, ELP2, ATF7IP, BICD2, ERP29, PIP5K1A, COMMD7, GNAI2, MUC3A, SCFD1, COG4, DGCR6L, PLIN4, TCF3, TARS2, FAM222B, ACSL6, GNL2, MYLK, MED22, LDB1, LYPLA2, GUCD1, EEIG1, MRPS5, DBI, SIRT2, ABHD14B, RHBDF2, FAAP100, FBXO44, NDUFB11, SCAP, SIPA1L1, TTYH3, TUBB4B, SULT1A1, TNFRSF14, CFAP54, SESN1, HUWE1, NUDT9, NXF1, SLC22A2, USP7, SGSH, LRRC56, GYS1, KCTD21, RNASEK, TOMM5, RNF123, ZNF213, ROMO1, MED24, ITPRIP, JAK3, CHRM5, C5orf24, OPRL1, CCDC6, NAA10, ADK, HSD17B10, PSME2, RSRC2, TMEM94, NRDC, POP5, POLR1D, FCMR, HEXA, RAB11B, INTS3, CTBP1, PNMA2, TMEM175, ZNF687, PRKCA, CLEC17A, HSP90AA1, LHFPL4, CUL9, TNFRSF11A, SELENOT, NCAM2, ERVK3-1, ARHGEF28, TPR, ICOS, PSMB6, UBE2O, PIGT, WDR74, FADS3, GGA1, QRICH1, PIP5K1C, PCSK5, NDUFS3, TFEB, ZNF664, THUMPD1, HIGD1A, RANBP10, WDR13, IPO8, MRPS7, VTA1, ATG13, MAP4K2, TTC7A, PITPNM2, CBLL1, FRAS1, KCTD19, PDE11A, PLAC8, CRMP1, POU2F1, SNRPA, MYCL, LDOC1, NCLN, DDIT3, MBD6, INPP5K, NAIP, ANKRD13A, CHPF2, DCHS1, PPP1R7, VCP, CHMP1B, COPZ1, CRTAP, C2orf69, PPP3CA, AKAP19, WBP1, ZNF384, TLE1, EZH1, DPP6, KHSRP, CNOT6L, SH3BP2, PCIF1, STX1B, PEDS1, CAMK1D, FZD4, AKT2, RHOG, IRF5, HIKESHI, DDHD1, METTL26, DGKI, EDF1, UBL5, CD81, PDCL, TBC1D25, TRMT9B, ZBTB25, COL19A1, TRA2B, LRBA, EEF2, ATP5PF, ARRDC1, CXCR5, TMEM14B, PPRC1, ELF4, SLC75A1, IQGAP1, ITGA4, XKR4, BCAS4, OGA, SMARCC2, WWC3, MYL12B, RPL5, YME1L1, GABARAP, COLEC12, RPUSD1, RCOR3, ATP13A1, NAA60, SHANK2, IL16, ARID5B, ZNF671, CA12, PAQR3, SDHA, MAPK1IP1L
Column: 41467_2020_16217_MOESM10_ESM.xlsx-BC_negative_module-Gene_names_in_modules_determined_by_WGCNA_in_B_cells_of_ZIKV-uninfected_patients
Caption: analyzed cell populations. As demonstrated in Fig. 5a, Supplementary Fig. 3a, and Supplementary Data **7**  Supplementary Data 7

Genes (534): MAPRE1, IL10RA, GNG7, GINM1, NCKAP5L, FURIN, PIK3CD, GRK1, CCDC86, AURKAIP1, CHCHD3, SIN3B, SMG7, SERPINB9, CHMP5, DTYMK, SLC19A3, LIPA, CAPZA1, FPGS, SEPTIN7, POLL, DDX39B, THEMIS2, NAA80, CADPS, NDUFS1, TCF7, LIMK1, PACS1, ZUP1, IKBKE, GSN, BZW1, PRRC2A, PLAGL1, BCAP31, CELSR1, DKC1, PFDN1, AK3, IFITM1, MAVS, AACS, HSPA4, USP39, PHACTR3, MON1B, HNRNPR, PLEKHG2, PRDM8, APP, TAPBPL, SLFN5, GALNT16, SUPT16H, ZNF443, TRAPPC6A, DYNLT1, STK40, EHMT2, MTHFR, GRK3, TIGD1, TUFM, GPX1, SLC35A4, PAK2, STN1, SLC7A6, BOLA2B, INTS7, PKD1, TRABD2A, AP1G1, USP33, TOB2, KDM5C, RIPOR1, ATRAID, VRK1, LRRC58, SRPRA, NEK6, TRIM14, BRD2, SERTAD2, MRI1, ARCN1, SMARCB1, PIDD1, SARNP, TSSC4, ARL4A, NHSL2, BCOR, ZHX3, DTX2, AP2S1, EMD, C19orf47, LPP, SCAF4, SLC35A1, RAMAC, PSMB10, MFN2, H4C14, DDX54, NOTCH2, ATP5F1B, TUBA1A, NDUFAF1, ATG9A, APBB3, EHD1, PSMA7, IRS1, RBMS2, AMER1, ARID5A, FOXO1, HGS, MYL5, TP53INP1, CLNS1A, SLITRK1, SNRPN, BIK, FHL1, SACK1G, HCFC1, ANKRD52, REL, H1-2, SLC17A9, SORBS3, PNPLA6, COPS3, SIPA1, EMC3, DPP9, NOSIP, PLD1, NFKBIZ, MAP4, HINT1, CASP2, BCL11A, SEC61B, CYBA, ORMDL1, CNN2, CHID1, RPL4, TRAPPC4, RBM42, TRAM2, OSBPL10, CD22, KATNB1, FOXP1, EIF2B1, PCED1A, TSC2, FOSB, ZNF335, PPP2R5D, PYGO2, SYVN1, FRRS1L, NUCLEOLIN, ARID1A, SCAMP2, TSPAN14, SELENOH, FGD3, GRHPR, FERMT3, ATP5MC1, METAP1D, SLC16A13, CCT3, AATF, AP2A1, CCDC97, STK10, CSNK1G3, KCNH5, DCN, MPHOSPH8, AHNAK, ADCY2, ATXN10, MED16, ALKBH5, GBP1, NUDT16L1, ZC3H15, ZC3H14, CIAPIN1, PDAP1, GRIN3A, NPC2, BAZ2A, RANBP3, TRIL, ZC3H12B, CC2D1B, BRD3OS, SHFL, SNRNP40, KMT2A, VNN2, NUP88, CHMP2A, TECR, VPS37A, DDX21, THBS1, TIMMDC1, C6orf89, CBX5, RAD23A, ATP6AP2, ATR, PCLO, HMGN2, CLN6, CBL, SBDS, ACTB, COPA, SYNGAP1, YLPM1, NDUFS5, BRAT1, MIDEAS, STOML2, CCNH, UBR5, EIF2S2, ENTPD4, CAMK2D, SRRM2, CAPN1, CD37, MRPS21, GPR61, ST6GAL1, RPN2, DELE1, TP63, MINK1, TAF1C, PRTG, DAGLA, DNAJC3, RAB6A, PHLDB1, GNA13, SIL1, TASP1, PPT1, CCL22, MAPK7, RNF40, HSPA5, POU5F2, NDUFV2, KCTD7, ZNF704, ZC3H3, C11orf24, UNC13D, GANAB, DDX3X, WDR62, EPN1, SRRM4, SEC24C, C4BPB, SUPT5H, TCF20, PHF8, EOLA2, MARF1, PTPN23, MCL1, UBA1, IGSF10, EEF1A1, PCDH1, YWHAB, MEF2D, RPS6KB2, COPB2, RAB1A, RAB8A, DAAM2, ZER1, PSMD12, ADAM8, ERF, INO80E, LMAN2, ERGIC1, PLOD2, RNPS1, IQCB1, NOL6, APBB1, GTF3A, MUC16, FLOT2, SERPINB6, ZDHHC24, TMEM205, TGOLN2, FKBP1A, MTX1, APOBEC3F, SEMA4A, ATXN2L, RNF10, RPS27L, CPSF7, WNT10A, ZBTB2, TRIM22, SOX6, STRN4, ZNF462, R3HDM1, CTC1, ABCD1, TMEM208, CCDC88C, LRP10, PUM1, DLGAP4, AMD1, PIGR, CYLD, CORO7, ZDHHC5, PLEKHM1, ZBTB33, TMEM45A, RAD17, SPCS1, GAB1, RBM6, NXT1, MACF1, LRRC7, ST8SIA1, COX7A2L, SUSD6, HIPK2, CDK16, PMAIP1, CHRFAM7A, NUMA1, CNDP2, EPS15L1, KLF12, CHERP, LIMS2, CSDE1, VEZF1, YWHAZ, TAF9, CIC, UBIAD1, NHSL1, ZDHHC20, ITPR1, SMIM26, NUDC, DDX17, PARM1, TAOK2, S1PR3, STAT6, MPC2, POU2F2, DCLK1, PTEN, YY1AP1, ORAI2, ADAMTSL1, DIXDC1, GGA3, GSK3B, HMGA2, MYO19, TOR3A, CIITA, TTC31, NADSYN1, RCSD1, MAMLD1, MAN2B1, TICAM1, THOC2, NPIPB5, ATP5F1A, CPSF3, FTO, RASAL3, ATG5, NDUFA8, FIS1, PRODH, BICRA, ANGEL1, HAPSTR1, JUP, ANAPC5, HAUS5, KMT2D, LRWD1, ATXN2, TPCN1, PDE3B, GABRG1, COX7B, FMNL3, SCYL1, CALCOCO1, ABT1, BEND6, TAP1, XKR8, RPRD2, FBXO7, SVOPL, COX7A2, CAST, DNAJB9, XPO5, LMF2, SLIT2, TIMM17A, MRPL24, GPI, BNC2, STAT5A, SPNS1, CD83, KDM3B, LTBP4, EML3, CFL1, SRGAP3, DNM2, BBX, GLI3, CFAP97D1, PTPRF, GRIN2B, SQOR, RHBDL3, NHERF1, CUEDC2, COMMD3, RBM19, GBF1, ATP2A3, ZCRB1, PLA2G2D, ARHGAP29, IL18BP, CHP1, COTL1, SYNGR2, SF1, PIAS3, ZNF622, SS18L2, HEATR3, CTDSP2, ZNF621, RORA, FTSJ3, TACC2, IL27RA, EIF6, NGDN, MYC, C1QTNF6, HDAC7, ARPC2, AP5Z1, CCDC120, ZFP3, ST8SIA5, UCP2, ZNF581, PSMF1, LMBR1L, CNR1, PCDHA4, KLHL21, RPS6KA4, ICAM2, TMEM258, KPNB1, PRPF40B, ANO9, PLXNA4, DPH1, USP9X, NAP1L1, ZDHHC21, CCNL1, UBQLN2, AP1B1, SLU7, POM121, RBM8A, COA4, PDE12, RPS6KA1, ESYT1, RNF144A, SSR4, ARL16, MAP2K3, ZNF267, UFM1, SIPA1L3, AP5B1
Column: 41467_2020_16217_MOESM10_ESM.xlsx-BC_negative_module-Unnamed_1
Caption: analyzed cell populations. As demonstrated in Fig. 5a, Supplementary Fig. 3a, and Supplementary Data **7**  Supplementary Data 7

Genes (467): DAPP1, SMG9, LRTM3, GHITM, VSTM5, JPT1, ZDHHC9, KLF4, S100A9, ESF1, PAPSS1, TMED8, PEBP1, WFS1, CNBP, SLX1B, NOL12, MS4A1, APOBEC3G, TEX15, MYDGF, TTC39C, PSAP, BCL2A1, HLA-DOB, NLGN1, CEACAM21, SNAPC4, RNF146, CDC123, NUDCD1, PSMB1, GRN, SERTAD1, HNRNPA2B1, ITPK1, NOL7, ANKRD36B, THSD4, MAPKAPK2, CD86, MAS1, PSMD14, RNFT1, NPAP1, SZT2, USB1, PRDX5, ZKSCAN1, DOT1L, IRAG2, IVNS1ABP, BLNK, NDUFA2, TP53I11, CHD2, MPIG6B, PTPRN, CLEC2D, PRLR, XRN1, EIPR1, ZSCAN18, RNF139, ATP1B3, KIAA0040, TBCC, TLK1, CD27, SF3B4, RAN, POTEC, ZKSCAN8, RO60, MRPL11, PTCD2, HLA-DRB1, RPP30, PSMD1, KCTD20, CFAP69, TANK, SRGAP1, PABIR1, RHOT2, SLC7A6OS, WDFY3, ARHGAP33, HERC3, TPM3, PTP4A1, SNRNP25, TONSL, C1orf21, NCAPD2, SEC11A, VPS41, CTDSP1, PHPT1, DDX1, ROBO2, SPATA2, STX17, PTS, IGF1R, POLR1G, CHD9, JCHAIN, ARPC1B, PRDX1, PITPNB, COPS5, SYT14, SOX4, IL6, FSAF1, NDUFA6, DNAH1, PBX1, JMJD7-PLA2G4B, CRY1, LATS1, DR1, H2AZ1, PPARD, CTR9, YJEFN3, DNHD1, PSMC4, GHDC, LSM1, STARD3, ZNF700, CDV3, DDX24, MRPL40, UTP18, PHF20, BSN, NDUFA3, RIMS1, ZNF207, WDTC1, NUDT21, FDPS, CR2, TNFRSF17, SMN2, LPAR5, MIER2, SLIRP, UQCRQ, NOVA1, SIK2, PSMA3, LAMC3, SERTM2, ATP5MJ, HDAC5, HNRNPH1, ELAVL2, DCAKD, MRPL13, NMD3, C8orf34, HDGFL3, IFI35, NUCB1, EMB, CLVS2, NUDT1, NDUFS2, PGK1, NSMCE1, MAML1, TMEM33, POLDIP3, RNF150, NEU1, FH, ZNF143, EPC1, KCNJ10, TMEM170B, FOXRED2, GGT5, H3-3A, SMU1, ENO1, LAIR1, DVL2, GPSM3, TSG101, BCL2L1, PSMB8, AARSD1, ANXA2, BMP3, NTHL1, RHOF, TRAF7, CD72, XCR1, CELF2, UFC1, P3H1, PBDC1, PDHA1, GORASP2, ABI2, RNF41, DHRS7, MAP1S, PSMA4, INTS9, BUD23, NAA20, COXFA4, TEX261, PMVK, MRPL27, PCM1, CARD16, UBE2L6, CRAT, FASTKD2, BIRC6, HBS1L, NCOA5, ATN1, CRYL1, CREB3, MRPS18C, CD69, ZFHX4, SNRPC, VAMP8, SPTB, SLCO2A1, CNKSR1, NDUFA11, G3BP1, TARS1, IFNLR1, PRF1, SACM1L, ANXA4, LEO1, PLCB2, MRM3, PRPF31, SFT2D1, RAC2, SNRPD3, UQCRH, ZNF394, XRCC3, CSGALNACT1, UQCR11, KPNA2, ZFP36L1, ATP5MF, CCDC167, CIB1, CDKAL1, PSMD13, POTEE, PHAX, ZNG1E, CAB39, KDM2A, RHEX, PARP15, HCLS1, WDR24, CPNE5, GCC2, MUS81, RGR, ATP2B4, CYB5D1, REEP5, PSMC3, BST2, SRP72, OGT, CD53, FLNB, ADSL, CD14, AHSA1, CMTM6, RABGAP1L, ATRX, BCL9, SNX11, SPDYE3, PRRC1, EIF4B, JPH3, SLC25A3, XRCC4, FAM168A, MED14, NOP58, MMP19, AHNAK2, CD84, TRIM62, PSMB7, SET, BCAR1, MICAL2, GOT2, ZNF567, TMEM109, AIM2, PRPF40A, MAPRE2, KLK1, HIBCH, ING3, ARK2C, TEX9, LGALS9, ITGB1, INTS6, SLC39A13, CTSC, UTP25, KIF20B, PSMB5, CPSF6, CYB561D2, LMAN2L, TRAFD1, DRAM2, SAMD9L, VPS45, XRCC6, GSTP1, TEAD1, PRSS16, PRPF3, MYBL2, PCDH7, NCKAP1L, CALM2, SYK, TUBA1C, RAB15, CAPG, EIF2B3, SSPN, ANXA6, NUMB, OXA1L, ANP32A, ERGIC2, ANKRD10, RAB5B, ECHS1, METAP2, ATP6V0E2, VDAC3, CES2, NOP16, ESD, SEC61G, PHACTR1, ZBTB26, TMED1, SCN5A, MRPL55, CREB1, POR, NEGR1, PSMD6, CD180, CRIP1, COX6C, POLR2J2, FGF13, ANKRD36, TOMM22, MGMT, IFI30, ICE1, ATG4A, PARL, LARS1, FAM124A, CMSS1, ING4, TBC1D10A, HLA-E, PDK2, RNGTT, PIBF1, CTDSPL2, CSMD3, WDR75, FKBP3, GPN3, PLLP, KLF6, SNX2, SF3A1, RTCB, DNAJB11, DPF2, SHKBP1, FREM2, ZNF410, KATNA1, TSLIG1, ATP5PB, USP5, GMFG, ARPIN-AP3S2, AZIN1, AP3S1, BSDC1, PLP2, PDZD11, PDHB, ACE, ADGRL3, MX1, UCHL5, PEX14, COPS4, SETX, NUDT19, PTPN1, ENTPD1, COX5B, EXOC2, GFUS, TRUB2, TTC5, ANXA7, RPL7L1, PNN, CKLF, CCDC90B, MNAT1, GTF3C6, PARVA, LGMN, WASF1, EIF4A3, ABCC3, DPP8, MUC6, LDHB, H2AC6, MARK2, ENG, PCCB, STK11IP, INTU, ILF2, FNTA, BID, VGLL3, HBP1
Column: 41467_2020_16217_MOESM10_ESM.xlsx-BC_negative_module-Unnamed_2
Caption: analyzed cell populations. As demonstrated in Fig. 5a, Supplementary Fig. 3a, and Supplementary Data **7**  Supplementary Data 7

Genes (373): LENG8, FUNDC2, BEX4, ATP5PO, RUSC1, PFKP, FAM47C, REXO1, TRIM8, HSPA9, EYS, IRF2, RPF1, NDUFB2, EMP2, PGAP3, DEDD, PTGER3, NFASC, TRIP4, RHOH, SPEG, FLG, DNAJB6, B9D2, SREBF2, ADAR, PRPSAP2, RB1, AFF4, LILRB1, NGLY1, TBC1D13, BNIP2, RUBCN, SIVA1, ARHGAP9, FAT4, EPAS1, LRRN2, ADAMTS13, MICALL2, BCL6, CLPTM1, LGI3, DUSP2, PCCA, CUX1, CLASP1, ELOF1, HDDC2, ABHD17B, SRGAP2, CNOT3, DHRS4, AMFR, SLC22A8, TIMM22, SRC, ARHGEF18, HYDIN, CEP68, NDUFB7, ZYX, SPTAN1, RANBP9, ZNF785, MED15, CNTNAP3B, WDR5, MUC4, VAV1, SF3A2, MC1R, NEK4, ECE1, CLCN7, PHACTR4, TMUB1, TAFAZZIN, JUNB, C1orf159, PSMD7, EEF1B2, ARHGAP4, GADD45B, USP10, MAP4K4, CLCF1, PLBD2, CUL1, SRPRB, RPTOR, KCNA3, PITPNM1, E2F4, ACAA2, YJU2B, PLA2G6, ARNT2, SH3BGRL3, MAP3K11, UBB, TFE3, AGO3, ZNF350, GMIP, SRSF2, EPHA5, ITGA1, TTLL3, PLEKHA5, AGPAT1, COX4I1, LRCH4, MRPL28, EXOC8, HERPUD1, EP300, BMI1, SIMC1, TBCB, CD44, PELP1, PTBP1, UBE2B, DDX50, NAGA, CDCA7L, COQ10B, S1PR5, GRPEL1, PSKH1, MSN, TMEM106B, FLRT2, YBX1, FKBP5, CHCHD2, MEA1, ARID3B, ISG15, AP1G2, PRR3, FBXW7, ZBTB1, PSMD4, TBR1, FXYD5, WDR45B, SERPINB1, RELB, SLC7A1, IL2RB, SDK2, IFRD1, PPP6R1, CDC42EP2, LSM10, PAIP1, CAD, ZNF587B, MUC12, SSBP1, RPS19BP1, GDI1, PTPN2, NR4A1, BAZ1A, ACAN, ATF6B, PLCG1, CCDC47, RAD21, RUSF1, MORF4L1, DGUOK, PYCARD, ATF7, CENPT, RNF167, SLC44A2, POLR2L, ASAH1, UFSP2, RER1, CYB5R3, ONECUT2, KCTD13, KIF6, SKIC3, FOS, NFATC1, PIK3C2B, DDX39A, UQCR10, CHST3, NRSN2, HOMER2, SP2, AGBL5, CHST9, SPIB, SUV39H1, VSIR, ERCC2, RARA, SF3A3, DPF3, CHCHD7, MEGF8, DISP2, TMA7, MAPT, SIGLEC10, EIF5, S100A6, UNC5D, PTOV1, PLAGL2, CYTIP, FAM117A, ICAM1, TFCP2L1, NDOR1, PREX1, PABPC3, MDN1, RPL12, GATC, CLK1, PDPR, RAB3B, C1orf198, PSMD9, HHEX, ARK2N, TRIM73, DPH3, SNX4, UBE2G2, TAF6, USF1, POLR2M, PRUNE1, ATF4, PIAS4, ATP6V0B, ELF1, YPEL5, XRCC5, TNS3, IRF4, OAZ2, TRPM3, TMED9, NUP214, VPS51, PTPN14, POLRMT, CAPS, ULK3, DDT, DBNDD1, MAN2C1, PRELID1, DCAF5, NELFA, BLOC1S1, AMER2, MYO18A, UBAP2L, KARS1, SELENOK, RAB7A, CDKN2D, HNRNPH3, MAP1LC3B, SLC2A6, TRIM41, MAP3K9, SRP54, RNF4, FTH1, DDX41, FUNDC1, TSTD1, CDC42SE2, EIF4A1, AFF1, TAF7, FAT1, GYPC, DECR2, SYMPK, PDRG1, RIN3, TP53INP2, EFCAB12, GAK, EXPH5, CPSF1, MED25, COQ5, NAE1, LCK, RPL35, CARD14, MUC22, C16orf54, SCAND1, HELZ2, NDUFB8, FOXJ2, RDH16, RPAP1, RGS19, KCNJ6, JTB, FCHO1, ZNF674, PIGQ, SCD, STIM1, R3HDM4, DCAF4L1, MRPL14, USF3, KANSL2, TMEM184B, MTHFD1, ALKBH6, PIAS1, TCHH, PXDN, RAB24, TOP3B, TBC1D8B, SIRPB2, LRPAP1, C1orf56, CXCR4, LRRIQ3, AFTPH, ECHDC1, LZTS2, BCCIP, TBX6, LARGE2, BLTP2, PPM1G, ATOSA, SRSF7, MLF2, RGP1, KSR2, APH1A, ZBTB4, POLE4, ARPC4-TTLL3, ALKBH3, SH2D3A, PNRC1, ZC3H18, MLLT1, ITGB8, CLSTN2, DGKD, KDM6B, PRKCE, B4GALT1, PCBP1, OSBPL2
Column: 41467_2020_16217_MOESM10_ESM.xlsx-BC_negative_module-Unnamed_3
Caption: analyzed cell populations. As demonstrated in Fig. 5a, Supplementary Fig. 3a, and Supplementary Data **7**  Supplementary Data 7

Genes (248): DYNLL1, SIGLEC8, DTNA, ELP3, NDUFS4, ATP6V0E1, RBFOX2, NAV3, MYL6, CREBBP, PRMT9, SLC3A2, PMPCB, TMEM59, XPC, RPLP2, ISY1-RAB43, PQBP1, ABLIM3, R3HCC1L, RPL18A, ATG3, STC2, OSTC, FOXP2, POTEI, PSMA6, LGR5, RPL36AL, TPI1, PARK7, PEF1, TRMT112, MFSD1, SLC27A4, ZMPSTE24, TOP2B, PPCS, PSMA1, SPINT2, INSYN2A, SEMA4G, NBPF14, SRP14, DLD, RPL13, VPS52, COX6A1, OSGEP, KCNH1, CXCL16, RPL28, ANAPC13, CD63, TYRO3, EIF3K, WASHC3, PIP4K2C, HECTD3, ACAT2, SVOP, RPS18, HAX1, PDE8B, ATP6V1F, KIAA1671, CFAP92, DCAF13, IL23A, HTR1F, ANKLE1, SH2D3C, NEMF, UROD, LAMTOR5, MCCC1, EXOSC7, MIPOL1, ARID4A, PDCD10, CACNA1B, DEDD2, MRPL10, VPS26A, KPNA1, RSU1, ALOX5AP, ADI1, GABARAPL2, NSMCE2, MRPL32, SELENOF, TELO2, NLRC5, NEBL, MRPS6, BUB3, PLD2, PDCD6, BEGAIN, PKD1L2, TMBIM4, STYXL1, RPSA, COPS9, GUCY1A2, CD52, TMEM87A, RFC2, ADGB, MED29, SLC43A1, MRPL15, TOMM6, COX16, CCDC28A, DPY30, CREG2, L3MBTL1, RBX1, CLDND1, ATP11C, CXCL8, BORCS7, BRK1, MOV10, CENPC, CASC3, ACOT11, LASP1, TNFSF10, FKRP, HMGN4, PLK2, CWC15, RSL24D1, NDUFA12, RPL36A, TPPP, DDX42, TPRG1L, NCKAP1, RDH11, SAMM50, RGS16, RFC1, KCNB1, SUMO1, SERF2, UBE2W, FCGR2B, MITD1, NIPSNAP1, RPL18, ALDH9A1, PDCL3, NTRK3, GPR183, FARS2, APOBEC4, DNAJA1, COX14, SRI, TMEM144, VASH2, CXADR, INTS5, SPATA31A6, SFXN3, ZNF816, EIF4EBP2, DNAJC8, METTL23, S100A11, PPP2R1B, ACBD3, TMEM9B, ATP5F1E, PCDHB14, EIF3F, COL8A1, MUC17, ATP5IF1, PHKB, ATP5ME, TMEM132B, PNRC2, USP34, CD6, MCF2L2, UXT, ADGRF1, PAFAH1B2, ZNF559, MGRN1, PIP4K2A, KIAA1217, ATP6V0A1, NDUFA9, PPIG, KAT7, CEBPZ, FAM107B, CDH6, N4BP3, RAI1, PCNX3, EED, CD3E, FBXW4, CRNKL1, TSFM, ACAT1, NDUFS6, SNRPG, FSIP2, PLD5, LAPTM4A, FIG4, RNF215, ORC3, SNAPC2, ATP6V1D, PLEKHB1, EID1, GPR137C, TAF5L, ANXA2R, KIAA1549, MKKS, FBN1, GLO1, RGS1, CACNA1E, SMTN, CARNS1, RPS10, RGS2, GPR18, LAMTOR2, RPL34, ATP5MK, OTUD1, RPL9, RPS27, RPS15A, NCSTN, HSPE1
Column: 41467_2020_16217_MOESM10_ESM.xlsx-BC_negative_module-Unnamed_4
Caption: analyzed cell populations. As demonstrated in Fig. 5a, Supplementary Fig. 3a, and Supplementary Data **7**  Supplementary Data 7

Genes (67): RPL30, RARA, SLITRK4, ABO, LCP1, FTH1, TNIP1, CD74, ZKSCAN5, GPR22, SEC11C, MAT2A, NBPF26, MAF1, SEC11A, MAP4K1, ZNF438, CD5, PTPN22, CASP4, UBE2D1, IFT70B, CERKL, DPM1, COPS3, TOR2A, LOC102724428, GPHRB, NPIPB5, CYB5D1, PRR13, DERL1, ATP5F1B, CD164, ARB2A, RHOC, SPARC, TMSB4X, FOXH1, RPS27A, ZBTB2, CD3E, IER3IP1, BST2, TIGD1, TBC1D3H, OSTF1, RPS28, FHL3, RPRD2, TPM3, H3-3A, COTL1, TIGIT, GNPDA1, BRK1, ABCD3, SERPINA1, GOLT1B, UCP2, MAGOHB, NBN, SF3B6, NOL9, SKIC3, CHERP, RPS12
Column: 41467_2020_16217_MOESM10_ESM.xlsx-CD4_negative_module-Gene_names_in_modules_determined_by_WGCNA_in_CD4_Tcells_of_ZIKV-uninfected_patients
Caption: analyzed cell populations. As demonstrated in Fig. 5a, Supplementary Fig. 3a, and Supplementary Data **7**  Supplementary Data 7

Paper: PMC7229207 (part 3 of 8)
